Paper: PMC11698323
Gene lists read by software from the paper's tables and supplementary files (Rummagene). Names were converted to human gene symbols, whatever the organism studied; row order is not kept.

Column: pone.0316396.s001.pdf-0-Related_gene_s
Genes (11): UGT2A1 ACE2 ABCG2 LZTFL1 MUC5B DPP9 OAS3 SLC2A1 ATP2B4 RAVER1 IFNAR2
